Paper: PMC6325124
Gene lists read by software from the paper's tables and supplementary files (Rummagene). Names were converted to human gene symbols, whatever the organism studied; row order is not kept.

Column: 41467_2018_7922_MOESM2_ESM.xlsx-Supplementary_Data_1-Supplementary_Data_1
Caption: To elucidate the underlying transcriptional differences between TOP**1**  Supplementary Data 1
Genes (88): LHFPL6, STAB1, DENND5A, PPARG, HDAC5, FBLN5, TMUB2, MET, TIMP1, CDKN2A, TJP2, SYK, RBX1, CDK14, SERPINF1, FRAS1, SERPINA1, AKT2, ARAP2, LAMA4, CYB561, VWA1, MTERF1, HSPG2, PFKFB1, PROM1, ILK, DSC2, CD24, OVOL2, AKT3, FN1, ALOX5, OCLN, PDCL3, MYC, VSIG4, GJA5, AREG, HOXB13, PTTG1, EMP3, NCAM1, CAMK2D, POPDC3, VEGFC, PPFIBP2, MAPK3, GDF15, EVI2A, TNFSF10, NID2, ADAM28, TWIST2, SCG2, LGALS1, ID2, FGFR4, CDS1, SPARCL1, NOL7, ITGB7, CHI3L1, BMP4, PRKAA2, EGFL7, SCNN1A, ZNF346, VCAN, FGFR2, CLEC2B, VEGFB, ICAM1, ADM2, PRR15L, SPHK2, PDGFC, MCAM, CRISPLD2, HKDC1, DPYSL3, PIK3R1, FAM174B, DHX16, MGAT5, SMAD1, C3, VEZF1

Column: 41467_2018_7922_MOESM3_ESM.xlsx-Supplementary_Data_2-Supplementary_Data_2_List_of_the_interacting_proteins_with_TOP1MT_idntified_by_immunoprecipitation_followed_by_mass_spectrometry
Caption: detected proteins were involved in mitochondrial translation and constituents of the mitoribosome (Supplementary Data **2**)  Supplementary Data 2
Genes (47): MRPS17, BAZ1A, MRPS27, MRPS16, MRPS7, P4HB, TOP1MT, RPS18, CKMT1A, DDOST, RPL24, PDIA3, RPS8, CCT6A, MRPS23, DARS2, MRPS15, NIPSNAP2, MRPL54, AFP, MRPL12, RPS6, MYH10, MTDH, MRPS22, C1QTNF3, RPL14, RPL38, MRPS26, RPN2, MRPS12, MRPS21, ATAD3B, RPS7, PKM, RPS3, CCT7, GLUD1, SLC25A5, KTN1, RPL17, PCK2, ATAD3A, FASN, C1QBP, MRPL49, MT-ATP6
